Gene lists read by software from the paper's tables and supplementary files (Rummagene). Names were converted to human gene symbols, whatever the organism studied; row order is not kept.

Genes (364): RPS27L, BTN1A1, TUBD1, PGAP6, NR2F6, TRIM28, ITGA4, NDUFA10, GFAP, CDK2, MRPL51, ACADVL, PIDD1, ASAP2, CDK3, GSTM5, CENPU, ITPKA, KLHL11, CCS, MSH5, KDM1A, KRT24, CDKN2D, TRIM31, SPAG4, KIF9, LSS, CYSLTR1, THAP9, SF1, SERPINB9, PIP5K1C, PEX6, ZNF48, PLEKHM1, SLC15A2, ZNF169, IFI35, SENP8, ZNF215, TCF20, ROM1, SYNRG, IL16, RPL11, KHSRP, RPS25, RPL41, SDHA, GNRHR, GPANK1, RAB29, IQCB1, CXCL11, IRF1, S100A13, KPNA1, SMARCE1, OSGEPL1, KHNYN, ZNF248, PDGFB, TUFM, BNC1, FANCA, PER1, RAB25, TRAPPC4, PYGM, DAPP1, PSMC5, PPP2R5D, NDE1, SLC25A22, DLG4, GLS2, HLA-B, NCOA6, LIPH, SERPINB2, AKAP9, GTF2A2, ZNF266, FTSJ3, CLDN7, SLC30A9, SLC17A3, ETV6, UROS, EPS8L3, ANKRD11, WSB1, ARNT, HABP4, USP34, CERS2, MAK, ZNF37A, ATP8A1, ZNF79, UBE2M, MATR3, HINT1, MRPL28, DVL2, S100P, NCK1, MYO9A, LTN1, NUMA1, GUSB, POLR2L, ENSA, ZNF528, STARD5, LARS1, PDE5A, EEF1G, TSG101, TIMELESS, RPS6KB1, TESK2, IL5, CYP51A1, ZSCAN9, SMARCC2, TOB1, RPL36AL, FUCA1, RPS7, PPP1CB, CD79A, TCF19, MTRR, MTCP1, RPL12, ZNF132, PAIP2, DDT, FBXL5, HTR1E, MCL1, TMEM14A, ZNF292, ARHGEF1, HCRTR1, CDCP1, EAF2, PSMC3, CTSH, SKA2, DHRS1, VKORC1L1, GALNT12, OAS2, HOXA2, SERTAD1, CPD, RAPGEF6, TAS2R5, ARFGAP3, EVPL, GOSR1, SLC37A4, CNPY3, GSTM3, APOM, MAP3K2, RDH11, BCCIP, OSTF1, ORC2, MRPL12, TAF1B, CNOT6L, NUSAP1, MRPL53, SPON2, S100A11, H2AC11, CTSF, FABP2, CLIC2, AXIN2, GNMT, CTDSP2, FSCN2, VAMP1, HDLBP, KAT2A, BTN2A1, HOXA1, HMGCL, SLC23A1, VIL1, RNF32, SERTAD3, CUL2, VAT1, SRP14, MRPS24, CD2BP2, PA2G4, SP110, CDC27, FCSK, RASGRP2, SPINT1, AKR1A1, ERBB3, EXOSC7, TRAM1, HPS3, AIF1, NDUFA6, DPYSL4, CFLAR, GSTT2, SSR1, TPCN2, ACLY, KLHL27, HGS, PTGER4, CYP2D6, CARD9, MRPL35, PRDX1, CXCL10, ELL2, TBC1D13, HOXA5, F8, SLC35G2, SDAD1, BLVRB, TRHR, C2, CCT5, ZNF124, ANKRD10, CCT8, ZZZ3, PEX5, MYL6, RUNDC1, MTA2, SRI, IRF5, XRRA1, SNAPIN, PTH1R, DUSP14, DISP2, LAMTOR3, NCF2, TMLHE, NASP, USP16, ITCH, IVD, SMU1, ACO1, RAB39B, CLK4, NRM, RAD50, CA2, SPG7, GRK4, KHDC4, DDX42, CELF1, PGGT1B, RAPSN, MAP3K3, HSPA1L, SLC17A2, SIAH1, NDUFAF1, FEZ2, RAD54L, BAG6, PPIL3, RAD51, LHCGR, SOX7, PMS2, SYNGR1, GJC1, H2BC15, GPX2, TFB1M, GGCX, ANXA9, VBP1, PTPN23, ATP5MC1, ILF2, VAMP2, GFUS, S100A1, RABAC1, PTBP3, CSTB, SIN3A, RPS27A, SEPTIN3, EEF1D, BTNL8, SLC27A5, HEBP2, STIM2, BIRC5, MAN2C1, RRAGB, ENDOG, SNAPC4, ADAP2, ZNF586, TEX14, HSD17B12, MAT2A, ZNF584, NDUFB3, MIP, INPP1, MAPT, LYPLA2, CDS2, PMEL, AHI1, COPS4, NEU3, EIF2S3, DEAF1, CRHR1, RPL27, ABT1, RNASEH1, CCL5, SLC39A13, PMS1, MSS51, PXK, PLEK, PRDM4, RBM27, MCM3AP, FHL1, PKM, POLR2K, CRLF3, IMMT, ST13, RALB, SMARCD2, BRCA1, DMAC2L, FLRT1, TUT4, PGD, RPS26
Column: 1755-8794-1-62-S9.xls-SNP-effect-Combined_rank_gene
Caption: ancestry [83]. In this analysis we not only examined single SNP/gene effects (Additional file **9**)  Additional file 9SNPs with possible functional effects at lod score > 6. Information for variants at lod scores > 2.3 is available from the authors  Click here for file

Genes (149): TAF1B, GJC1, BIRC5, CCS, TAPBPL, MYO9A, MRPL53, SERTAD3, RPL37, GPX7, ARNT, SERPINB10, RAD51C, EIF2S3, PIP5K1C, SLC30A9, GSDME, SMG7, CSTB, HLA-DRB1, ITCH, SERPINB1, LACTB2, ADAM17, PPIL3, CCT8, RPS27L, CDC42SE2, CDC14B, BTNL9, CCDC32, SDHA, TMEM107, LIPH, STIM2, PWP1, S100A13, DHRS1, FTSJ3, MAPK8IP1, RALB, SRSF10, MTRR, IVD, PGAP6, TMLHE, KLHL27, TFB1M, SNUPN, NT5C3B, KLHL18, RPS26, RPP14, IQCB1, NPLOC4, PMS1, PEX6, VAMP8, IL16, CENPU, TPCN2, SLC27A5, CARD9, CHURC1, SMU1, DNAJC18, BOLA2, CXCL10, TSG101, HIBCH, BTN3A2, ZNF215, CD151, ATP7A, KIF1B, PTBP3, IRF5, RDH11, NUCKS1, NR2F6, RIT1, PEX5, S100A11, HEBP2, LRRIQ3, NQO2, IRF1, ANKS6, MUTYH, HLA-DQB1, ENDOG, TRAPPC4, PACSIN2, GSTM3, FBXL5, CNR2, LARS1, SPRYD4, SYNGR1, CDK3, CUL2, GSTT1, MIX23, SRI, EXOSC7, FHL1, NAPRT, SCD5, AIF1, RAB29, RIGI, NDUFA10, PLEK, NDUFAF1, XRRA1, DUSP14, SMARCE1, ORMDL1, CDCP1, RPL36AL, ZNF266, TAS2R5, DPYSL4, CTSH, UROS, CNOT9, CPNE1, SP140, TSFM, NAAA, ITGA4, RRAGB, PKHD1L1, EIF2AK1, RAD51, GAS7, TMEM80, ZNF586, AXIN2, RABAC1, PGGT1B, RAD50, CTSS, LUZP1, MRPL35, NUDT13, EIF3C, SERPINB9, CCT5
Column: 1755-8794-1-62-S9.xls-SNP-effect-Gene_symbol_effect

Genes (84): CTBP1, ACTR8, FANCD2, MLH3, COQ3, TENT2, MGA, RPS23, POLE4, LRP8, SULT1A1, FLOT1, OR12D2, PIGL, LNPEP, ZNF571, UROD, H1-1, SSR3, AVIL, NDUFS3, ENTPD1, GNAO1, STK17B, GNB1L, PPT1, ZCCHC2, PTPN9, PPP3CB, DNAH7, ST7L, TPH1, LATS1, MYO1B, ANAPC13, ZNF562, ENTR1, PHF2, PPP6C, BTNL2, DNAJB9, HCLS1, LACTB, SPTB, IL17RB, MYBL2, FOLR3, RNF39, H3C1, CPSF3, PMPCA, CHDH, ZKSCAN8, RPL8, SCO1, DOCK7, CREM, BCS1L, DR1, ZNF540, MRPL36, DHX32, CTPS1, MRPL1, ITGB1BP1, SRPRB, PAX8, NUDT2, PRKAA1, KLRB1, AMPD2, JADE1, BIN3, GPN1, LACTB2, H4C1, PLA2G4B, CAP1, EED, PPM1E, AMFR, FARP2, TRIM23, OR12D3
Column: 1755-8794-1-62-S9.xls-r2_0_8-Combined_rank_gene

Genes (41): MRPL36, TSFM, CTPS1, RPL8, UROS, RPL37, GPN1, MYBL2, HLA-DQB1, RPS27L, CARD9, RAD51C, RPS23, CNOT9, EAF2, CUL2, HLA-DRB1, MYO1B, LACTB2, BTN3A2, NUP43, GNB1L, KCNAB1, ENTPD1, AMFR, SRPRB, NUDT13, SERGEF, IQCB1, CHURC1, ADAM17, SSR3, ANAPC13, DOCK7, NUDT2, SNUPN, PPP6C, EIF3C, CAP1, THAP5, MLH3
Column: 1755-8794-1-62-S9.xls-r2_0_8-Gene_symbol_effect

Genes (186): DDX3X, MSH2, RAC2, TACC2, KCNA5, FOLR2, PPP2R5C, PKN1, MYO3A, MET, FLT1, WBP4, APC2, STAT1, DHX32, MAST2, ITGB7, SENP6, VEGFD, CFL2, CAMK1G, FBXO8, DGKG, MRE11, TTN, TOP1, NR2F2, NTRK3, HSPA14, CDKL2, NF2, CTNND1, HSPA4, PDE4D, CDK15, DGKE, NPR1, TRIM36, CTNNA1, EIF4A2, DDX18, EGFR, PIGN, XKRX, MAOA, TRIM42, GRK6, RASL10B, PCDH19, TRIM33, NFKBIA, PRKAA2, RPS6KA4, CCNT1, GRIPAP1, TENM1, IKBKB, PRPS1, NUP133, SERPINB1, RRAS2, PPM1E, KPNA5, ABL2, CDC27, ITGB2, CSNK1A1, RIF1, TRIM29, ADAM12, FMNL3, DLL3, USP53, PTPN23, SBNO1, CSNK1D, ARHGAP11A, MMP8, TRIO, CDC42BPB, PRP4K, SNRK, FOXA3, EPHA1, ANAPC5, ERBB4, BCAR1, FGFR4, PSME4, CDKN2A, NUP98, ZNF350, PTPRC, PTPN13, STK36, TRPM7, ITGA9, RPS6KC1, ANKHD1, LNPEP, RNF20, PIK3CA, TBK1, USP24, TRIP11, AURKB, SUSD3, CHUK, SGK2, MAPK13, IRAK1, UBE4A, ATR, FARP1, HERC1, LDHB, CHD8, MAGEC2, MAK, CIT, NFKB1, NCOA6, GUCY2F, NRK, HTATSF1, DAPK1, ERBB2, EPHB3, GRIN2A, BRAF, PLCG1, CSF1R, RARG, ARHGEF4, SURF1, SUV39H2, MDC1, DNAJA3, NOVA1, RAD51D, HRAS, DGKB, PPP1R12A, TESK1, KIT, MAP3K12, RGL1, BCL11A, STARD8, PLCB2, HERC4, SMARCAL1, CDKL3, FBXW7, P2RX7, CDC42BPA, TOP2B, PPFIBP2, APC, TEK, CACNA1F, SMARCAD1, PLAT, PTPN12, TESK2, EPHA8, PTEN, PDGFRB, NOTCH1, RFC4, POLH, DYRK2, SCARA3, AKAP9, VHL, TAF1, SF1, TAF7L, ALK, ACO2, EPHA6, FGFR1, MAP3K6, PSD, DUSP12, STAT4
Column: 1755-8794-1-62-S7.xls-COSMIC_rank-COSMIC_gene
Caption: receptor-like (PDGFRL) gene, while the first gene in the combined rank is PDGFRA (Figure **7**)  Additional file 7Combined rank of COSMIC genes  Click here for file

Paper: PMC2628924
